Source: Rummagene, which extracts columns of genes from supplementary tables. Genes are given as human symbols even where the study used another organism, and not in the table's order.

Genes (255): ABCB10, ACADVL, ACER3, ADD2, ADPRH, ADPRM, AK8, ALDH3A2, ALG3, AMFR, ANPEP, ANTKMT, APOC1, APPBP2, ARHGEF12, ARHGEF37, ARL6, ARMCX6, ASPM, ATP6V1F, ATXN7L2, B3GALT6, B4GALT7, BANP, BIRC5, BMAL1, BNIP3, BRCA2, BTBD8, BTG1, C1orf53, CARD11, CARD8, CCDC124, CCDC126, CCNA2, CD274, CDC20, CDC42EP1, CDCA2, CDCA8, CDK6, CDKN3, CENPA, CENPF, CEP55, CFAP61, CHTOP, CIP2A, CLEC11A, CLN8, CLTB, CMTM6, COIL, COPZ2, CSTPP1, CXXC1, CYB5R2, DCUN1D1, DCXR, DEPDC1, DHPS, DLGAP5, DNMT3A, DRC8, EFNA4, EIF2AK4, EIF4E3, ELAPOR2, ELOVL1, ENTPD4, ERV3-1, EVC, EVC2, FCGR1A, FCGR3B, FGD6, FHAD1, FKBP4, GCLM, GDAP1, GGH, GORAB, GSR, GTF3A, GTSE1, H3-5, HIVEP2, HMMR, HSD11B1, ICAM5, IFITM10, IL1RN, INPP1, INTU, ITGA2, JAKMIP2, JMJD8, JOSD2, KCTD20, KCTD9, KHDRBS3, KIF11, KIF14, KIF20A, KIF23, KIFC3, KLRB1, KPNA2, LAMTOR1, LGALS2, LIN37, LIN7B, LITAF, LRRC37A2, LRRC8D, LRRFIP2, LRRK1, LYPLAL1, MALT1, MANEA, MARCHF5, MCM9, ME1, MED19, METRN, METTL4, MICB, MKI67, MOB3B, MRC2, MT1F, MT1G, MT1H, MT1X, MT2A, MTMR14, MTO1, NCAPG2, NDC80, NDUFAF6, NEFH, NEK2, NIBAN1, NUBP2, NUDT16L1, OLFML2B, ORAI2, OTUB1, PALLD, PANK4, PARPBP, PIMREG, PLCL1, PLEK2, PLK1, POLE4, POLR2F, POLR2L, PPP1R3D, PRRG1, PSEN2, PTCRA, PTMA, PTPRM, RAB13, RAB18, RAB6D, RABEP2, RALGAPA1, RBBP8, RBM23, RC3H1, RFX2, RFXANK, RPGRIP1, RPS15, SACK1D, SEPTIN9, SH3BGRL3, SHC4, SIPA1L2, SKA1, SLC23A2, SLC25A12, SLC25A44, SLC41A2, SLC47A1, SLC48A1, SLC75A1, SNTB2, SPATA20, SPATC1L, SPICE1, SPIRE1, SPON2, SPRYD4, SPTBN5, SRR, SSNA1, SUCNR1, SUDS3, SVIL, SYNGAP1, TACC3, TAF11, TATDN3, TBC1D1, TCEANC, TFDP1, THAP2, TIFA, TLE1, TMED4, TMEM106C, TMEM134, TMEM154, TMEM229B, TMEM231, TMEM234, TMEM245, TMEM258, TMEM67, TOP2A, TOX4, TPBG, TRNP1, TSKU, TSPYL5, TTC27, TTC38, TUSC1, TXLNG, TXNDC15, UBXN11, UQCC2, USP4, USP8, WARS2, ZBED5, ZBTB7B, ZC3H12C, ZFHX2, ZFP62, ZFP91, ZG16B, ZNF19, ZNF226, ZNF322, ZNF518B, ZNF618, ZNF627, ZNF667, ZNF780A, ZNHIT1
Column: ppat.1008869.s008.docx-0-Gene_symbol
Caption: many other genes were not (IL-1β MXRA7, ACCP, CD300, MMP14, INHBA, LDHD, ST6GAL1, PTTG; **S1 Table**)  Gene expression associated with Age.To assess the confounding effect of age in our data, we performed linear regressions to determine its relationship to each gene in the transcriptome. After applying a nominal p-value threshold of 0.05, 287 genes showed a relationship with age.(DOCX)  Click here for additional data file

Paper: PMC7553323
